Paper: PMC11100926
Source: Rummagene, which extracts columns of genes from supplementary tables. Genes are given as human symbols even where the study used another organism, and not in the table's order.

Column: media-2.xlsx-ST26-Unnamed_12
Genes (63): ARHGAP40 BBX ZNF804A PDE11A INPP4B FURIN QKI FTO NF1 PPP6C BARHL2 BCL11B ACSS3 MYO15A GCKR GABRA4 KLB DRD2 ARMH4 NALF1 CSMD3 DPYD ADH7 VRK2 OPRM1 ZNF184 SPHKAP TMPRSS5 MTTP INO80E RUNX1T1 PLCL2 ERC2 SLC39A8 XPO7 NOL4L ARHGAP15 SLC4A8 KIF2A PPTC7 ADH5 HS6ST3 CACNA1C TCF4 BANK1 DPP6 AGBL2 CADM2 POR USP4 ADH1C SORL1 RPS6KA4 DGKZ ANKK1 RASIP1 PDE4B NCAM1 CNOT4 BTN2A2 SSH2 BRD3 SEMA6D

Column: media-2.xlsx-ST27-Unnamed_12
Genes (41): MAD1L1 ANK3 FURIN FADS2 HAPSTR1 KCNB1 THRA SYNE1 PACS1 FKBP2 PBRM1 HDAC5 CACNA1C BTN2A1 SHANK2 CNNM4 THSD7A ACTN3 PLEC SSBP2 BCL11B RPS6KA2 TRANK1 ZSCAN2 OSBPL2 SRPK2 HOMER2 RPL13 XPNPEP1 BLTP1 STARD9 DOCK2 CERS6 CUL4A GRIN2A SLC25A17 ADCY2 GABBR1 STK4 SP4 RBPJL

Column: media-2.xlsx-ST27-Unnamed_13
Genes (12): MAPT IGSF9B LCMT2 PPP1CC DARS2 RTN4 IMMP2L CRHR1 ZSCAN31 R3HDM2 WSCD2 TBC1D5

Column: media-2.xlsx-ST28-Unnamed_12
Genes (104): QPCT ZNF823 EPPK1 ZNF804A EIF5 RIMS1 SNORC BCL11B GALNT10 NAB2 SPG7 GATAD2A KLF6 SP1 FHIT TBC1D15 CUL3 OPCML CNNM2 DRD2 HCN1 BTN3A2 CREB3L1 H4C8 TSNARE1 PTPRF GLB1L2 ITIH1 IGSF9B PLCH2 IRF3 PLCL2 GPM6A DGKI MPHOSPH9 SLC39A8 SYNGAP1 DLX1 SLC17A1 AKT3 VRK2 ATP2A2 KANSL1 AP3B2 R3HDM2 IMMP2L TAOK2 SLCO6A1 ATXN7 SEPTIN3 CACNA1I PPP1R16B NT5C2 PRKD1 FURIN ARHGAP44 GRM3 CACNB2 C2orf69 CHRNA5 ZNF536 ZSCAN2 ZDHHC2 IP6K3 BRINP2 DPYD VPS45 RERE EPN2 MYBPC3 SNAP91 RGS6 KLF12 KCNG2 KCNB1 CARMIL1 NEK1 AKAP6 PCGF3 PPP1R13B STAG1 TRANK1 ZEB2 ALMS1 TRPM6 MMP16 POM121L2 CSMD1 MLN HSPA9 LPCAT4 RBM26 PAK6 MAP1A CACNA1C NRGN MAD1L1 SPATS2L GMEB1 CNTN4 GRIN2A TCF4 ZSWIM6 TBC1D5

Column: media-2.xlsx-ST28-Unnamed_13
Genes (9): THSD7A SHANK2 PPP1CC PLEC FADS2 HDAC5 TRANK1 DOCK2 BMAL1
